Source: Rummagene, which extracts columns of genes from supplementary tables. Genes are given as human symbols even where the study used another organism, and not in the table's order.

Genes (15): CLDN23, OCLN, CTNNB1, GJD2, CDH1, CLDN25, AFDN, CLDN19, GJC2, CGN, CLDN9, F11R, DSG4, DSG2, CLDN34
Column: fphys-16-1704737.nxml-TABLE_1-Environment_E_a

Paper: PMC12657149
